Paper: PMC12337216
Gene lists read by software from the paper's tables and supplementary files (Rummagene). Names were converted to human gene symbols, whatever the organism studied; row order is not kept.

Column: cjh-46-06-537.nxml-表2-胚系突变
Genes (14): ATRX, CBL, CEBPA, CTC1, DDX41, ETV6, GNAS, IDH1, KDM5C, MPL, RUNX1, SBDS, TET2, TP53
